Source: Rummagene, which extracts columns of genes from supplementary tables. Genes are given as human symbols even where the study used another organism, and not in the table's order.

Genes (415): ABCA1 ABCC1 ABCC5 ABHD17C ABTB2 ACTG1 ACVR1B ACVR2A ADAMTS5 ADAMTSL3 ADD3 AFTPH AGO1 AGO3 AIP AKAP1 AKAP13 ALS2 ANGEL2 ANK3 ANKRD13C ANKRD52 AP1G1 APMAP APPBP2 ARF6 ARHGAP12 ARHGAP17 ARHGAP21 ARHGAP29 ARHGEF12 ARHGEF5 ARID2 ARIH2 ARK2N ATG14 ATP13A2 ATXN3 ATXN7 ATXN7L1 AUTS2 BCAP29 BICC1 BLCAP BLTP1 BRD7 BROX BTBD3 BTRC C1GALT1 CA12 CACUL1 CAPRIN1 CAV1 CBL CBX5 CCDC43 CCNL1 CD276 CDC73 CDCA7L CDKN1B CDKN1C CDKN2AIP CELSR1 CEP85L CLCN3 CLIP1 CLK2 CLOCK CLTC CNOT6 CNOT6L COL5A3 COL8A1 CREBRF CRIM1 CRYBG3 CSGALNACT1 CSNK1D CSRNP2 DDR1 DDX3X DDX3Y DDX5 DDX6 DENND6A DEPDC5 DERL2 DESI1 DLC1 DNAJB5 DONSON DPP8 DRAM1 DST DUSP14 DYRK1A E2F3 E2F6 ECE1 EHD4 EIF2B2 EIF5B EMC10 EMC7 EPB41L1 EPB41L3 ERLIN1 ETS1 ETS2 ETV6 EXOC8 EXOSC3 EXTL3 FAM107B FAM222B FAM76B FBXO30 FBXO33 FBXO9 FCHSD1 FER FKBP5 FOXC2 FPGS FXR1 FZD4 FZD6 GANAB GATAD2B GINM1 GIT1 GMEB1 GOSR1 GPD2 GPHRA GPHRB GPRC5A GRB10 GRHPR GSK3B HAPLN1 HDLBP HEATR3 HIF1A HIF1AN HIP1R HMCN1 HOXA7 HSPA12A HSPA4 HSPA5 HSPBAP1 HYCC2 IKBKB INTS8 IPO8 IST1 ITCH ITGA3 JAG1 JUNB KANK2 KIAA0753 KLF12 KLF9 KLHL29 KPNA4 KPNB1 LAMC1 LARP4 LASP1 LCOR LIN7C LMAN2 LRP4 LYSMD3 M6PR MAGT1 MAP3K11 MAP3K5 MAP4K3 MAPK8 MAPRE2 MARK4 MATN2 MAX MBD5 MCFD2 MEF2D METTL21A MFHAS1 MFSD6 MGAT4B MICAL3 MIER3 MINK1 MINPP1 MIOS MON1B MRPL22 MRPS25 MTMR3 MYH9 MYO5A NAA15 NAA40 NAB2 NBL1 NCKAP1 NCOA2 NCOR1 NCSTN NFE2L1 NFIL3 NFYA NINL NIPAL3 NLK NPAS2 NUFIP2 OSR1 OSTM1 PACRGL PAK4 PALS1 PAN3 PARP12 PARVA PAXBP1 PBRM1 PCYOX1 PDE4D PDPN PHACTR4 PHTF2 PI4KA PKN2 PLXNB1 PLXND1 PNP PNPLA6 POGK PPARGC1A PPFIBP1 PPM1B PPP1R12A PPP1R2 PPP6C PRDM5 PREPL PRPF40A PRR14L PTGIS PTPMT1 PTPN9 PURA PXN R3HDM1 RAB10 RAB21 RAD23B RAD54L2 RALGAPA1 RANBP10 RANBP2 RANBP3 RASSF3 RB1 RBBP4 RBPMS RFFL RGMA RGMB RGP1 RGS10 RHEB RIN2 RLIM RNF11 RNF38 ROCK1 RRAGC RRP15 RSF1 RUNX1T1 SACS SAR1A SAT1 SERPINE1 SET SH3PXD2A SHOC2 SIRT1 SLC25A23 SLC25A37 SLC35A3 SLC35B3 SLC35E1 SLC36A4 SLC46A1 SLC9A8 SMARCA4 SMARCAD1 SMARCD1 SMARCE1 SNAI1 SNN SNTB1 SNX6 SOS2 SOX4 SOX6 SP1 SP2 SPRED3 SPRYD7 SRRM1 SRSF1 ST6GAL1 STAG1 STK4 STON2 STRADB STRN STX4 SUCO SULF1 SUN1 SWAP70 TAB3 TAF9B TANC2 TAOK1 TBC1D14 TBC1D8 TBL1XR1 TERF2 TET2 TGFB2 THUMPD3 TIMM10 TLN1 TM9SF3 TMED8 TMEM123 TMEM135 TMEM245 TMEM63B TRAF3 TRIP4 TRMT1L TRPM4 TSPAN3 TSPAN5 TSPAN6 TSPYL1 TSR2 TST TXNRD1 UBALD2 UBAP1 UBE2G1 UBE2Q1 UBL3 UBN2 UBQLN4 UHMK1 ULK3 UNG USP19 USP37 USP46 VEGFA VPS26A WDR44 WDTC1 WIPI2 XPOT XYLT1 YAF2 YIPF2 YIPF6 ZBTB18 ZBTB5 ZCCHC2 ZCCHC4 ZDHHC21 ZEB1 ZFP91 ZFYVE27 ZMAT2 ZNF148 ZNF226 ZNF23 ZNF24 ZNF329 ZNF394 ZNF439 ZNF480 ZNF512B ZNF516 ZNF561 ZNF579 ZNF627 ZNF629 ZNF641 ZNF654 ZNF667 ZNF703 ZNF704 ZNF706 ZNF740 ZSCAN29
Column: dmm-17-050583-TableS9.xlsx-mir199_targetscan-gene_name

Genes (411): ABCA1 ABCC1 ABCC5 ABHD17C ABTB2 ACTG1 ACVR1B ACVR2A ADAMTS5 ADAMTSL3 ADD3 AFTPH AGO1 AGO3 AIP AKAP1 AKAP13 ALS2 ANGEL2 ANK3 ANKRD13C ANKRD52 AP1G1 APMAP APPBP2 ARF6 ARHGAP12 ARHGAP17 ARHGAP21 ARHGAP29 ARHGEF12 ARHGEF5 ARID2 ARIH2 ARK2N ATG14 ATP13A2 ATXN3 ATXN7 ATXN7L1 AUTS2 BCAP29 BICC1 BLCAP BLTP1 BRD7 BROX BTBD3 BTRC C1GALT1 CA12 CACUL1 CAPRIN1 CAV1 CBL CBX5 CCDC43 CCNL1 CD276 CDC73 CDCA7L CDKN1B CDKN2AIP CELSR1 CEP85L CLCN3 CLIP1 CLK2 CLOCK CLTC CNOT6 CNOT6L COL5A3 COL8A1 CREBRF CRIM1 CRYBG3 CSGALNACT1 CSNK1D CSRNP2 DDX3X DDX3Y DDX5 DDX6 DENND6A DEPDC5 DERL2 DESI1 DLC1 DNAJB5 DONSON DPP8 DRAM1 DST DYRK1A E2F3 E2F6 ECE1 EHD4 EIF2B2 EIF5B EMC10 EMC7 EPB41L1 EPB41L3 ERLIN1 ETS1 ETS2 ETV6 EXOC8 EXOSC3 EXTL3 FAM107B FAM222B FAM76B FBXO30 FBXO33 FBXO9 FCHSD1 FER FKBP5 FOXC2 FPGS FXR1 FZD4 FZD6 GANAB GATAD2B GINM1 GIT1 GMEB1 GOSR1 GPD2 GPHRA GPHRB GPRC5A GRB10 GRHPR GSK3B HAPLN1 HDLBP HEATR3 HIF1A HIF1AN HIP1R HMCN1 HOXA7 HSPA12A HSPA4 HSPA5 HSPBAP1 HYCC2 IKBKB INTS8 IPO8 IST1 ITCH ITGA3 JAG1 JUNB KANK2 KIAA0753 KLF12 KLF9 KLHL29 KPNA4 KPNB1 LAMC1 LARP4 LASP1 LCOR LIN7C LMAN2 LRP4 LYSMD3 M6PR MAGT1 MAP3K11 MAP3K5 MAP4K3 MAPK8 MAPRE2 MARK4 MATN2 MAX MBD5 MCFD2 MEF2D METTL21A MFHAS1 MFSD6 MGAT4B MICAL3 MIER3 MINK1 MINPP1 MIOS MON1B MRPL22 MRPS25 MTMR3 MYH9 MYO5A NAA15 NAA40 NAB2 NCKAP1 NCOA2 NCOR1 NCSTN NFE2L1 NFIL3 NFYA NINL NIPAL3 NLK NPAS2 NUFIP2 OSR1 OSTM1 PACRGL PAK4 PALS1 PAN3 PARP12 PARVA PAXBP1 PBRM1 PCYOX1 PDE4D PDPN PHACTR4 PHTF2 PI4KA PKN2 PLXNB1 PLXND1 PNP PNPLA6 POGK PPARGC1A PPFIBP1 PPM1B PPP1R12A PPP1R2 PPP6C PRDM5 PREPL PRPF40A PRR14L PTGIS PTPMT1 PTPN9 PURA PXN R3HDM1 RAB10 RAB21 RAD23B RAD54L2 RALGAPA1 RANBP10 RANBP2 RANBP3 RASSF3 RB1 RBBP4 RBPMS RFFL RGMA RGMB RGP1 RGS10 RHEB RIN2 RLIM RNF11 RNF38 ROCK1 RRAGC RRP15 RSF1 RUNX1T1 SACS SAR1A SAT1 SERPINE1 SET SH3PXD2A SHOC2 SIRT1 SLC25A23 SLC25A37 SLC35A3 SLC35B3 SLC35E1 SLC36A4 SLC46A1 SLC9A8 SMARCA4 SMARCAD1 SMARCD1 SMARCE1 SNAI1 SNN SNTB1 SNX6 SOS2 SOX4 SOX6 SP1 SP2 SPRED3 SPRYD7 SRRM1 SRSF1 ST6GAL1 STAG1 STK4 STON2 STRADB STRN STX4 SUCO SULF1 SUN1 SWAP70 TAB3 TAF9B TANC2 TAOK1 TBC1D14 TBC1D8 TBL1XR1 TERF2 TET2 TGFB2 THUMPD3 TIMM10 TLN1 TM9SF3 TMED8 TMEM123 TMEM135 TMEM245 TMEM63B TRAF3 TRIP4 TRMT1L TRPM4 TSPAN3 TSPAN5 TSPAN6 TSPYL1 TSR2 TST TXNRD1 UBALD2 UBAP1 UBE2G1 UBE2Q1 UBL3 UBN2 UBQLN4 UHMK1 ULK3 UNG USP19 USP37 USP46 VEGFA VPS26A WDR44 WDTC1 WIPI2 XPOT XYLT1 YAF2 YIPF2 YIPF6 ZBTB18 ZBTB5 ZCCHC2 ZCCHC4 ZDHHC21 ZEB1 ZFP91 ZFYVE27 ZMAT2 ZNF148 ZNF226 ZNF23 ZNF24 ZNF329 ZNF394 ZNF439 ZNF480 ZNF512B ZNF516 ZNF561 ZNF579 ZNF627 ZNF629 ZNF641 ZNF654 ZNF667 ZNF703 ZNF704 ZNF706 ZNF740 ZSCAN29
Column: dmm-17-050583-TableS9.xlsx-mir199_targetscan-ID

Genes (955): AADAT ABCA1 ABCC1 ABCC5 ABCC6 ABHD17C ABI2 ABTB2 ACHE ACP2 ACP4 ACTG1 ACVR1B ACVR2A ACVR2B ADAMTS5 ADAMTS6 ADAMTSL3 ADAP2 ADCY1 ADCY6 ADD3 ADGRA2 ADGRG1 AFDN AFTPH AGAP1 AGO1 AGO4 AGPAT3 AKAP1 AKAP13 ALS2 AMD1 AMMECR1 ANGEL2 ANK2 ANK3 ANKRD12 ANKRD13C ANKRD17 ANKRD23 ANKRD33B ANKRD52 ANO4 AP1G1 AP1S2 APBB1 APLNR APMAP APPBP2 AQP11 ARCN1 ARF6 ARFGEF1 ARHGAP12 ARHGAP19 ARHGAP20 ARHGAP21 ARHGAP29 ARHGEF12 ARHGEF15 ARHGEF28 ARHGEF5 ARID2 ARIH2 ARK2N ARL8B ARPP21 ARRB2 ASRGL1 ATF3 ATG14 ATG4D ATG9A ATP13A2 ATP1A2 ATP2B1 ATP2B4 ATP6V1D ATP9A ATRNL1 ATXN1 ATXN3 ATXN7 ATXN7L1 AUTS2 B3GALT1 B3GNT2 B4GAT1 BAAT BACH2 BAG1 BAX BBC3 BBOF1 BCAM BCAP29 BCL2 BCL7A BEND3 BICC1 BLCAP BLTP1 BMPR2 BNC1 BROX BRPF3 BTAF1 BTBD3 BTBD7 BTBD9 BTG1 BTG2 BTRC C1GALT1 C1QL3 C1orf105 C1orf21 CA12 CACNB2 CACUL1 CADM1 CAMSAP2 CAPRIN1 CAV1 CBL CBX3 CBX5 CCDC120 CCDC43 CCDC50 CCDC88C CCN2 CCNC CCNG2 CCNJ CCPG1 CCSAP CCT6A CD109 CD59 CD5L CD83 CDC14B CDC6 CDC73 CDCA7L CDCP1 CDH2 CDK14 CDK7 CDK9 CDKN1B CDKN1C CDKN2AIP CECR2 CELF2 CELSR1 CEP350 CEP85L CFL2 CHCHD4 CHCHD7 CHD2 CHN2 CLASP2 CLCN3 CLCN5 CLEC2D CLIP1 CLK2 CLOCK CLTC CNN1 CNOT6 CNOT6L CNPY4 COL19A1 COL5A3 COMT CREBRF CREM CRIM1 CRLS1 CRX CRYBG3 CSDC2 CSGALNACT1 CSNK1D CSNK1G1 CSRNP2 CXCL5 CXCL6 CYLC2 CYP2U1 CYP51A1 DAG1 DCLK1 DCTN2 DDI2 DDR1 DDX3X DDX3Y DDX5 DDX6 DENND2C DENND6A DEPDC1B DERL2 DISC1 DLC1 DNAJB5 DPP8 DRAM1 DSTYK DUSP14 DYNC2LI1 DYRK1A E2F3 E2F6 EBP ECE1 EDEM1 EDEM3 EEA1 EEF1A1 EFCAB14 EFNA5 EFNB2 EHD4 EIF5A2 EIF5B ELAVL1 EMC10 EMC7 EML1 EMSY ENSA EPAS1 EPB41L1 EPB41L3 EPHA7 ERBB4 ERLIN1 ERMP1 ERP29 ESS2 ETS1 ETS2 ETV6 EVX2 EXOC8 EXOSC3 EXTL3 FAM107B FAM222B FAM234A FAM241A FAM53C FAM76B FANCA FBXO28 FBXO30 FBXO33 FBXO9 FCGRT FCHSD1 FER FIGN FKBP15 FKBP5 FLRT3 FMR1 FOXK1 FPGS FRS2 FSD1 FSTL4 FUBP1 FUT9 FXR1 FZD3 FZD4 FZD6 GABBR2 GABRE GANAB GARRE1 GAS2L2 GATAD2B GBP1 GCC2 GCNT2 GFRAL GIGYF2 GIT1 GJA5 GLYR1 GMEB1 GMFB GNG5 GON4L GOSR1 GPATCH8 GPD2 GPHRA GPHRB GPR180 GPR63 GPRC5A GRB10 GRIA4 GRIK3 GRIP1 GRK3 GSE1 GSK3B HAPLN1 HAS2 HAUS5 HBS1L HDAC4 HDAC9 HDLBP HECTD2 HERC6 HEXIM1 HGF HIC2 HIF1A HIF1AN HIP1R HIPK2 HIRA HK2 HLF HMCN1 HMGCS1 HMGN1 HNRNPF HOXA7 HOXB6 HSPA12A HSPA4 HSPA5 HYCC2 IGF1R IGF2BP1 IGFBP1 IGFBP3 IKBKB IL13 IL17RA IL23R IL4R INO80D INTS2 IPO8 ITCH ITGA3 ITGA4 ITGA8 IVNS1ABP JADE2 JAG1 JMJD4 JMY JPH3 JUNB KANK2 KCND3 KCNV1 KCTD16 KDM2A KDM3B KDM4A KIAA0040 KIAA0753 KIAA1958 KIF1B KIF3B KIT KL KLF11 KLF12 KLF9 KLHL23 KLHL29 KLHL3 KLK7 KPNA4 KPNB1 KRAS KYAT3 LAMC1 LARGE1 LARP1 LARP4 LASP1 LCLAT1 LCOR LHX4 LIMD2 LIN7C LMAN2 LRP4 LRP6 LRRC1 LRRC17 LRRC8C LSM14A LY6K LYRM2 LYSMD3 M6PR MAB21L1 MAGI2 MAGT1 MAML3 MAP1A MAP1B MAP2 MAP2K4 MAP3K11 MAP3K12 MAP3K5 MAP4 MAP4K3 MAP7D2 MAPKAPK3 MAPRE1 MAPRE2 MARCHF7 MARCHF8 MARCKS MARK3 MARK4 MATN2 MAX MBNL1 MBP MCFD2 MCM2 MCTP2 MDM4 MECP2 MED4 MEF2D MEGF10 MEIS2 METTL21A MFHAS1 MFSD6 MGAT3 MGAT4B MICAL3 MIER3 MINDY3 MINK1 MINPP1 MN1 MOB4 MRM3 MRPL19 MRPL22 MRPL30 MRPS25 MRPS35 MRTFB MTA1 MTMR3 MUC21 MYCBP MYEF2 MYH9 MYO19 MYO5A MYRF MYRIP NAA15 NAA30 NAA40 NAALADL2 NAB1 NAB2 NAGK NAPB NBL1 NCEH1 NCKAP1 NCOA2 NCOR1 NCSTN NDST1 NECTIN1 NECTIN2 NEMP1 NEU3 NFAT5 NFE2L1 NFIL3 NFYA NFYC NINL NIPAL3 NLK NLRC3 NMNAT3 NOTUM NOVA1 NPAS2 NPEPPS NPR3 NPY2R NREP NRP1 NSD2 NSG1 NSL1 NT5C3A NTNG2 NTRK2 NUDT5 NUFIP2 NUP58 NXT2 OCRL ONECUT2 OPTN ORAI2 OSBPL8 OSTM1 OTUD4 OTX1 OXSR1 P3H2 PAFAH1B1 PAK1 PALS1 PAN3 PAPOLA PARP12 PAX3 PAXBP1 PBRM1 PCDH17 PCDH19 PCNX1 PCYOX1 PDCD4 PDE4D PDE7A PDE7B PDIK1L PDPN PDXDC1 PEAK1 PEX3 PFKFB2 PGAP1 PGM2L1 PHACTR2 PHACTR4 PHC3 PHF13 PHF20 PHF20L1 PHF6 PHTF2 PI4KA PI4KB PIAS3 PIGB PIGG PIGS PIK3CD PIK3IP1 PKN2 PLAG1 PLCB1 PLEC PLEKHF2 PLEKHH1 PLXNA2 PLXNB1 PLXNC1 PLXND1 PMP22 PNPLA6 PODXL POFUT3 POGK POMGNT1 POU3F1 POU3F2 PPARGC1A PPFIBP1 PPM1B PPM1E PPM1H PPM1L PPP1CC PPP1R12A PPP1R12B PPP1R16A PPP1R2 PPP1R9A PPP2R1A PPP3CA PPP6C PRDM10 PRDM16 PREPL PRKAG2 PRKCA PRKD3 PRPF40A PRTG PTGIS PTGS1 PTK2 PTPN9 PTPRE PURA PXN R3HDM1 R3HDM2 RAB10 RAB11FIP1 RAB12 RAB1A RAB21 RAB27B RAB40C RAB5A RAB9B RAD23B RALA RALGAPA1 RANBP10 RANBP2 RANBP3 RAP1A RAP2A RASSF2 RASSF3 RB1 RBBP4 RBM23 RBM24 RBM33 RBM47 RBPMS REEP2 RERE RFC1 RFFL RFWD3 RFX3 RGMA RGMB RGS10 RGS16 RHEB RIMS1 RIN2 RIT1 RLIM RND1 RNF11 RNF216 RNF38 ROCK1 RORB RPS6KA5 RRP15 RSPH4A RSPO2 RTF1 RTN4 RTN4RL2 RTP4 RUBCN RUNX1T1 SACS SAR1A SARAF SAT1 SDCBP SEC24C SECISBP2L SELENOI SEMA3F SEMA4D SEMA6A SERPINE1 SESN1 SET SF1 SGCD SGK1 SGSH SH3PXD2A SHOC2 SIRT1 SLAMF1 SLAMF8 SLC19A2 SLC1A5 SLC24A2 SLC24A3 SLC24A4 SLC25A13 SLC25A23 SLC25A37 SLC2A1 SLC31A1 SLC35A2 SLC35A3 SLC35B3 SLC35D1 SLC35E1 SLC35F1 SLC46A1 SLC4A8 SLC5A3 SLC7A11 SLC7A5 SLC9A8 SLF2 SMARCA4 SMARCAD1 SMARCD1 SMARCE1 SMC1A SMC4 SNAI1 SNN SNTB2 SNX6 SORCS3 SORL1 SOS2 SOX11 SOX4 SOX6 SP1 SP2 SPRYD7 SPTB SRGAP3 SRRM1 SRRM4 SRSF1 SRSF2 SS18 ST6GAL1 STAG1 STARD7 STK4 STON2 STOX2 STRADB STX12 STX4 SUCO SULF1 SULT4A1 SUN1 SYNM SYT12 TAB2 TAB3 TAF5L TAF8 TAF9B TAFA2 TANC2 TAOK1 TBC1D10B TBC1D14 TBC1D8 TBL1XR1 TEF TENM2 TENM4 TESPA1 TET2 TGFB2 TGFBR2 THUMPD3 TIMCC TIMM10 TM9SF3 TMEM120B TMEM123 TMEM132B TMEM135 TMEM164 TMEM168 TMEM215 TMEM220 TMEM245 TMEM63B TMPO TNFRSF19 TNPO1 TNPO2 TOX3 TPR TRAF3 TRAPPC10 TRMT1L TRMT2A TRPM4 TRPV1 TSPAN14 TSPAN3 TSPAN5 TSPAN6 TSPYL1 TSPYL6 TST TTC9 TUBG1 TXLNB TXNDC12 TXNL1 TXNRD1 U2SURP UBALD2 UBAP1 UBE2G1 UBE2Q1 UBL3 UBL5 UBN2 UBQLN4 UHMK1 UNG USF3 USP19 USP27X USP37 USP46 USP48 USPL1 UTP25 VASH1 VCL VEGFA VEZF1 VGLL2 VGLL4 VPS26A WAPL WBP11 WDR44 WDR7 WDR76 WDTC1 WEE1 WIPI2 WNK3 WNT2 WT1 XAF1 XPO4 XPOT XPR1 XRCC4 XYLT1 YAF2 YIPF6 YWHAG ZBTB18 ZBTB20 ZBTB42 ZBTB5 ZBTB8A ZC3H14 ZCCHC2 ZCCHC4 ZDHHC21 ZDHHC9 ZEB1 ZFAND4 ZFC3H1 ZFP2 ZFP91 ZFYVE27 ZKSCAN8 ZMAT2 ZNF135 ZNF146 ZNF148 ZNF225 ZNF23 ZNF233 ZNF24 ZNF256 ZNF280B ZNF300 ZNF329 ZNF419 ZNF439 ZNF440 ZNF468 ZNF479 ZNF503 ZNF512B ZNF516 ZNF528 ZNF544 ZNF547 ZNF558 ZNF559 ZNF561 ZNF563 ZNF579 ZNF584 ZNF586 ZNF589 ZNF594 ZNF609 ZNF611 ZNF614 ZNF618 ZNF625 ZNF627 ZNF629 ZNF641 ZNF652 ZNF654 ZNF667 ZNF700 ZNF701 ZNF704 ZNF706 ZNF710 ZNF740 ZNF747 ZNF761 ZNF763 ZNF776 ZNF780A ZNF791 ZNF792 ZNF813 ZNF814 ZNF844 ZNF846 ZSCAN29 ZSWIM4
Column: dmm-17-050583-TableS9.xlsx-mir199_mirDIP-Gene_Symbol

Paper: PMC11524441
